Paper: PMC11879137
Source: Rummagene, which extracts columns of genes from supplementary tables. Genes are given as human symbols even where the study used another organism, and not in the table's order.

Column: gkae1279_supplemental_file.pdf-0-HSPA1B
Genes (6): RPL11, HNRNPM, HSPA5, DYNLL1, HSPA8, ACACA

Column: gkae1279_supplemental_file.pdf-0-HSPA8
Genes (6): HSPA1B, HSPA5, MCCC2, HNRNPM, DYNLL1, ACACA
